Paper: PMC11446685
Source: Rummagene, which extracts columns of genes from supplementary tables. Genes are given as human symbols even where the study used another organism, and not in the table's order.

Column: JCSM-15-1772-s002.xlsx-Table_S3-Symbol
Genes (89): ARNT, ATG13, ATG14, BMP8A, BMPR1B, BNIP3, CACNA1I, CACNB4, CAT, CBLB, CCNG2, CDC14B, CDKN1A, CDKN1B, CEBPB, CRY2, CTSL, CYP1B1, DAXX, DUSP4, EGLN3, EHHADH, EIF4EBP1, ELK1, ELK4, ERBB3, FAS, FBXL3, FBXO32, FGFR1, FLNC, FOXO1, FOXO3, FTL, FZD4, GAB1, GABARAPL1, GADD45A, GADD45B, GADD45G, GSK3B, H3-3B, HMOX1, HSPB1, IGF1R, IGFBP3, IL6R, INMT, INPP4A, INSR, IP6K3, JUP, KDM6A, LLGL2, MAP3K6, MAP3K8, MCM7, MKNK2, MTMR14, MTMR4, PALS1, PARD6B, PER1, PER2, PI4K2A, PIK3R1, PIP4P1, PPM1D, PTCH1, RASSF1, RBL2, REL, RORA, RORC, RUNX1, SERPINE1, SESN1, SESN2, SIAH1, SIN3A, SLC30A1, SLC40A1, SLC9A1, SP1, SYNJ2, TFDP2, ULK1, WNT11, ZBTB16

Column: JCSM-15-1772-s002.xlsx-Table_S4-Symbol
Genes (111): ACAT2, ADORA1, ADRB3, ANGPT1, ANK1, ARNT2, BCL6, CADM1, CALM2, CARD11, CCND1, CCND2, CD274, CD28, CD44, CDH4, CDKN2B, CNTNAP1, CNTNAP2, COL11A1, COL11A2, COL14A1, COL15A1, COL1A1, COL1A2, COL27A1, COL3A1, COL5A1, COL5A2, COL6A1, COL6A2, COL6A3, CREB3L1, CXCL10, DDIT3, DOCK4, E2F2, EFNA2, ELOVL6, EPHB1, ESR1, ETS1, FASN, FFAR2, FGF11, FGF6, FOXO6, FZD9, GNAI1, GNB5, GNG7, HCAR1, HCAR2, HSD17B12, HSPA1B, IL1B, IRS1, ITGA4, ITGB6, KLF2, LEP, LUM, MAP2K6, MAP3K5, MAPK11, MRAS, NOS2, NR4A1, NTF4, NTNG2, OAS2, OXTR, PDE4A, PDGFB, PIK3CD, PLCG2, PLD2, PLXNA1, PLXNA3, PPARGC1A, PPP1R3B, PRKAG3, PRKAR2B, RALGDS, RARB, RASGRP3, RET, ROBO2, RXRG, SCD5, SEMA3A, SEMA6C, SEMA6D, SLC27A3, SMAD3, SOCS1, SREBF1, SRGAP3, STAT2, TGFB2, TIAM1, TNFAIP3, TRAF3, TRAF4, TSHR, UNC5B, VCAN, VEGFA, VEGFC, VTCN1, WNT5A
